Paper: PMC2746661
Gene lists read by software from the paper's tables and supplementary files (Rummagene). Names were converted to human gene symbols, whatever the organism studied; row order is not kept.

Column: v1.xml-Table_1-GeneSymbol
Genes (9): CCL2, GALNT13, IFI27L2, JUN, MFGE8, NR4A1, PF4, RCAN1, TPM2
